Paper: PMC9732010
Source: Rummagene, which extracts columns of genes from supplementary tables. Genes are given as human symbols even where the study used another organism, and not in the table's order.

Column: Data_Sheet_1.docx-2-Household
Caption: was 15. Eleven were in the immature stage and 12 in the adult stage (**Supplementary Table 1**)  Click here for additional data file
Genes (11): BBS9, C12orf57, C2, C3, C4A, C5, C6, C7, C9, PLAC8, SUPT20H
